Paper: PMC11061866
Gene lists read by software from the paper's tables and supplementary files (Rummagene). Names were converted to human gene symbols, whatever the organism studied; row order is not kept.

Column: kkae005_supplemental_file.docx-0-Ensg
Genes (341): A4GNT, ABCB9, ABHD14A, ABHD14B, ACTR1A, ADAM29, ADGRA2, ADNP2, AKR1D1, ALAS1, AMIGO3, AMOTL2, AMT, AOX1, APEH, AQP10, ARL3, ARL6IP4, ARMC1, ARMH1, ARMH3, ARTN, AS3MT, ASB5, ASCL4, ASH2L, ATP11B, ATP5MK, ATP6V0A2, ATP6V0B, B3GNT4, B4GALT2, BAG4, BCL11A, BCL7A, BHLHE22, BMP6, BOLL, BORCS7, BRCA2, BRF2, BSN, BZW1, C10orf95, C1orf210, C2orf69, C3orf18, C3orf62, CACNA2D2, CALHM1, CALHM2, CALHM3, CAMKV, CASP10, CCDC24, CCDC62, CCDC71, CCDC85A, CCDC92, CDHR4, CDK2AP1, CFAP57, CFLAR, CHRM2, CIMIP7, CISH, CLDN18, CLIP1, CLK1, CMKLR1, CNNM2, CREB3L2, CRK, CRY1, CTDP1, CUEDC2, CUX2, CYB561D2, CYP17A1, CYP7B1, DAG1, DALRD3, DCAF1, DDHD2, DDX55, DENR, DGKI, DIABLO, DNAH1, DNAJC19, DOCK3, DPH2, EBNA1BP2, EDN2, EFEMP1, EIF2B1, EIF3D, EIF4EBP1, ELOVL1, ELOVL3, ENKUR, EPHB1, ERI3, ERLIN2, ERMAP, FAM180A, FANCL, FAXDC2, FBXL15, FGFR1, FICD, FRY, FTCDNL1, FXR1, GBF1, GLRA3, GLYCTK, GMPPB, GNAI2, GNAT1, GOT1L1, GPM6A, GPX1, GRM2, GTF2H3, HCAR1, HCAR2, HCAR3, HEMK1, HGD, HIGD2A, HIP1R, HPGD, HPS6, HSBP1L1, HSPD1, HSPE1, HSPE1-MOB4, HTRA4, HYAL1, HYAL2, HYAL3, HYI, IFRD2, IGFBP2, IHO1, IL20RB, IMPDH2, INA, INKA1, INPP5K, IP6K1, IPO13, IQCF1, IQCF2, IQCF3, IQCF5, IQCF6, ISCU, KCNG2, KCTD18, KDM2B, KDM4A, KIF2C, KLHDC8B, KMT5A, KNTC1, LAMB2, LDB1, LETM2, LGI2, LRRC43, LSM1, LSMEM2, MAIP1, MANF, MAPKAPK3, MAST2, MED8, MISP3, MLXIP, MOB4, MON1A, MPHOSPH9, MSL2, MST1, MST1R, MTFR1, MTPN, MTRFR, MYL9, MYO1H, N4BP2L1, N4BP2L2, NAA80, NCK1, NCKIPSD, NDUFAF3, NEURL1, NFATC1, NFKB2, NICN1, NIF3L1, NOLC1, NPM3, NPRL2, NSD3, NT5C2, NT5DC2, OGA, OGFOD2, ORC2, OTOL1, PACRG, PAFAH1B1, PAPOLG, PARD6G, PARP3, PCBP4, PCCB, PCGF6, PDCD11, PDLIM1, PDZD7, PEX5L, PF4V1, PHGDH, PITPNA, PITPNM2, PITX3, PLCL1, PLPBP, PLPP5, PNPT1, POC1A, PPARGC1A, PPIH, PPIL3, PPM1M, PPP2R3A, PPRC1, PRDM4, PRDX5, PRKN, PSD, PTN, PTPRF, PWP1, QARS1, QKI, QRICH1, RAB11FIP1, RAB6B, RAD54L2, RASSF1, RBFA, RBM5, RBM6, RBPMS2, REL, RFC3, RHOA, RILPL1, RILPL2, RNF123, RPEL1, RPL29, RSRC2, RUNDC3A, RYK, SART3, SBNO1, SEMA3F, SFXN2, SFXN3, SGO2, SH3BGRL2, SH3PXD2A, SI, SLC13A4, SLC35G2, SLC40A1, SLC66A2, SLC68A1, SLC6A9, SMARCAL1, SNRNP35, SOX2, SPAM1, SPATS2L, SPCS3, SPOCD1, ST3GAL3, STAB1, STAG1, STAR, STMP1, STRA8, SUFU, SVBP, SZT2, TACC1, TAF5, TARDBP, TCTA, TCTN2, TEX264, TIE1, TLR9, TMED2, TMEM115, TMEM125, TMEM53, TRAIP, TRIM8, TTC14, TUSC2, TWF2, TXNL4A, TYW5, UBA7, UQCRC1, USP13, USP4, VEGFC, VEPH1, VPS33A, VPS37B, VRK2, VWF, WBP1L, WDR6, WDR91, WSCD2, YWHAE, ZAR1L, ZCCHC8, ZMYND10, ZNF581, ZNF664, ZNF691

Column: kkae005_supplemental_file.docx-0-Symbol
Genes (338): A4GNT, ABCB9, ABHD14A, ABHD14B, ACTR1A, ADAM29, ADGRA2, ADNP2, AKR1D1, ALAS1, AMIGO3, AMOTL2, AMT, AOX1, APEH, AQP10, ARL3, ARL6IP4, ARMC1, ARMH1, ARMH3, ARTN, AS3MT, ASB5, ASCL4, ASH2L, ATP11B, ATP5MK, ATP6V0A2, ATP6V0B, B3GNT4, B4GALT2, BAG4, BCL11A, BCL7A, BHLHE22, BMP6, BOLL, BORCS7, BRCA2, BRF2, BSN, BZW1, C10orf95, C1orf210, C2orf69, C3orf18, C3orf62, CACNA2D2, CALHM1, CALHM2, CALHM3, CAMKV, CASP10, CCDC24, CCDC62, CCDC71, CCDC85A, CCDC92, CDHR4, CDK2AP1, CFAP57, CFLAR, CHRM2, CIMIP7, CISH, CLDN18, CLIP1, CLK1, CMKLR1, CNNM2, CREB3L2, CRK, CRY1, CTDP1, CUEDC2, CUX2, CYB561D2, CYP17A1, CYP7B1, DAG1, DALRD3, DCAF1, DDHD2, DDX55, DENR, DGKI, DIABLO, DNAH1, DNAJC19, DOCK3, DPH2, EBNA1BP2, EDN2, EFEMP1, EIF2B1, EIF3D, EIF4EBP1, ELOVL1, ELOVL3, ENKUR, EPHB1, ERI3, ERLIN2, ERMAP, FAM180A, FANCL, FAXDC2, FBXL15, FGFR1, FICD, FRY, FTCDNL1, FXR1, GBF1, GLRA3, GLYCTK, GMPPB, GNAI2, GNAT1, GOT1L1, GPM6A, GPX1, GRM2, GTF2H3, HCAR1, HCAR2, HCAR3, HEMK1, HGD, HIGD2A, HIP1R, HPGD, HPS6, HSBP1L1, HSPD1, HSPE1, HSPE1-MOB4, HTRA4, HYAL1, HYAL2, HYAL3, HYI, IFRD2, IGFBP2, IHO1, IL20RB, IMPDH2, INA, INKA1, INPP5K, IP6K1, IPO13, IQCF1, IQCF2, IQCF3, IQCF5, IQCF6, ISCU, KCNG2, KCTD18, KDM2B, KDM4A, KIF2C, KLHDC8B, KMT5A, KNTC1, LAMB2, LDB1, LETM2, LGI2, LRRC43, LSM1, LSMEM2, MANF, MAPKAPK3, MAST2, MED8, MLXIP, MOB4, MON1A, MPHOSPH9, MSL2, MST1, MST1R, MTFR1, MTPN, MTRFR, MYL9, MYO1H, N4BP2L1, N4BP2L2, NCK1, NCKIPSD, NDUFAF3, NEURL1, NFATC1, NFKB2, NICN1, NIF3L1, NOLC1, NPM3, NPRL2, NSD3, NT5C2, NT5DC2, OGA, OGFOD2, ORC2, OTOL1, PACRG, PAFAH1B1, PAPOLG, PARD6G, PARP3, PCBP4, PCCB, PCGF6, PDCD11, PDLIM1, PDZD7, PEX5L, PF4V1, PHGDH, PITPNA, PITPNM2, PITX3, PLCL1, PLPBP, PLPP5, PNPT1, POC1A, PPARGC1A, PPIH, PPIL3, PPM1M, PPP2R3A, PPRC1, PRDM4, PRDX5, PRKN, PSD, PTN, PTPRF, PWP1, QKI, QRICH1, RAB11FIP1, RAB6B, RAD54L2, RASSF1, RBFA, RBM5, RBM6, RBPMS2, REL, RFC3, RFLNA, RHOA, RILPL1, RILPL2, RNF123, RPEL1, RPL29, RSRC2, RUNDC3A, RYK, SART3, SBNO1, SEMA3F, SFXN2, SFXN3, SGO2, SH3BGRL2, SH3PXD2A, SI, SLC13A4, SLC35G2, SLC40A1, SLC66A2, SLC68A1, SLC6A9, SMARCAL1, SNRNP35, SOX2, SPAM1, SPATS2L, SPCS3, SPOCD1, ST3GAL3, STAB1, STAG1, STAR, STMP1, STRA8, SUFU, SVBP, SZT2, TACC1, TAF5, TARDBP, TCTA, TCTN2, TEX264, TIE1, TLR9, TMED2, TMEM115, TMEM125, TMEM53, TRAIP, TRIM8, TTC14, TUSC2, TWF2, TXNL4A, TYW5, UBA7, UQCRC1, USP13, USP4, VEGFC, VEPH1, VPS33A, VPS37B, VRK2, VWF, WBP1L, WDR6, WDR91, WSCD2, YWHAE, ZAR1L, ZCCHC8, ZMYND10, ZNF581, ZNF664, ZNF691
